Gene lists read by software from the paper's tables and supplementary files (Rummagene). Names were converted to human gene symbols, whatever the organism studied; row order is not kept.

Genes (17): CCT2, CNOT2, CPSF6, FRS2, LARP4, LEMD3, MDM2, NUP107, PTGES3, RAB21, RBM12, SAXO6, SCYL2, TBK1, XPO1, XPOT, YEATS4
Column: diagnostics-12-02327.nxml--Gene_Symbol
Caption: Pearson’s correlation coefficient of >0.5 and a p-value of <0.0001 were identified using bc-GenExMiner (**Table 1**)  Genes that correlate positively with CAND1 in ERα-positive breast cancer patientsCCT2LEMD3NUP107XPOTTBK1PCBP2P2CNOT2ANKRD18EPXPOTP1YEATS4CPSF6RAB21FRS2LARP4YWHAZP4MDM2MDM1SUDS3P1LRRC37A16PPTGES3P3SCYL2PTGES3NUS1P1FAM3C2PXPO1TCAF1P1RBM12

Paper: PMC9600875
